Paper: PMC6461560
Source: Rummagene, which extracts columns of genes from supplementary tables. Genes are given as human symbols even where the study used another organism, and not in the table's order.

Column: v1.xml-Table_1-Gene
Genes (37): MAP4K4, RPS6, EIF4B, MAPK1, ATG16L1, KHDRBS1, AKT1S1, PTPN3, RPS6KA1, ROCK2, PPP2R5D, STAT5B, NEK9, MAF1, ULK1, TTK, PTPN14, MAPK3, RABGAP1, ARHGEF2, RPS6KB1, SSH2, PRKCD, RPTOR, MKNK2, RPS6KA3, PTPN11, CAMKK2, PEA15, RIPK2, WNK1, NEDD4L, EIF4EBP1, EGFR, PRKD1, MAP2K2, PPP1R12A
